Paper: PMC13634119
Gene lists read by software from the paper's tables and supplementary files (Rummagene). Names were converted to human gene symbols, whatever the organism studied; row order is not kept.

Column: BLOODA_ADV-2026-020780-mmc1.pdf-0-Unnamed_2
Genes (6): ATM CCND1 KMT2D NOTCH1 NSD2 TP53

Column: BLOODA_ADV-2026-020780-mmc3.xlsx-Table_S2-Unnamed_1
Genes (76): ARID1A ASXL1 ATM ATRX BCOR BIRC3 BRAF CARD11 CCND1 CD36 CD37 CD79A CD79B CDKN1B CDKN2A CELSR3 CHD2 CHEK2 CXCR4 DTX1 EP300 EWSR1 EZH2 FBXW7 FOXC1 FOXO1 GNA13 GRHPR H1-2 HNRNPH1 HVCN1 IGLL5 IKBKB IRF8 ITPKB KLF2 KLHL6 KMT2C KMT2D KRAS MEF2B MGA MPEG1 MYC MYD88 NFKBIE NOTCH1 NOTCH2 NRAS PAX5 POT1 PPM1D PRDM1 PRKCB PTEN PTPN11 PTPRD RB1 RPS15 RRAGC SAMHD1 SETD1B SETD2 SF3B1 SMARCA4 SOCS1 SPEN SWAP70 TBL1XR1 TCF3 TET2 TNFRSF14 TP53 TRAF2 UBR5 ZMYM3
